Source: Rummagene, which extracts columns of genes from supplementary tables. Genes are given as human symbols even where the study used another organism, and not in the table's order.

Genes (2069): ABCB10, ABCC5, ABCE1, ABCG2, ABHD11, ABI2, ABITRAM, ABL1, ABL2, ABLIM1, ABTB2, ACAA2, ACACB, ACADM, ACBD6, ACER3, ACOX2, ACSS1, ACTR3B, ACVR1B, ADAMTS1, ADAR, ADAT1, ADCY3, ADCY5, ADD3, ADIPOR1, ADIPOR2, ADISSP, ADK, ADSS2, AFDN, AFF3, AFG2A, AFG3L2, AGBL5, AGO1, AGO3, AGPAT3, AGTPBP1, AIF1L, AJUBA, AK3, AK4, AK7, AKAP11, AKAP5, AKIRIN1, AKT1, ALDH1L2, ALDH7A1, AMD1, AMER1, AMMECR1L, AMZ1, AMZ2, ANAPC15, ANAPC7, ANG, ANKH, ANKIB1, ANKRD13C, ANKRD36C, ANKRD40, ANKRD46, ANKRD6, ANKS1B, ANOS1, ANXA6, ANXA7, AOPEP, AP1S2, AP2S1, AP3S1, APBB2, API5, APIP, APOL2, APTX, AR, AREG, ARF5, ARFIP2, ARHGAP21, ARHGAP26, ARHGAP29, ARHGAP32, ARHGAP35, ARHGAP5, ARHGAP8, ARHGEF2, ARHGEF26, ARIH2, ARL2BP, ARL4C, ARL5A, ARL5B, ARMC10, ARMC9, ARMCX2, ARPC2, ARPC5L, ARPP19, ARRB2, ARSJ, ASAP1, ASB8, ASNSD1, ASS1, ATAD5, ATE1, ATF2, ATF3, ATF4, ATG5, ATMIN, ATP11B, ATP6V0E2, ATP6V1C1, ATP6V1D, ATP6V1E2, ATP7B, ATP8A1, ATP8A2, ATP8B2, ATXN1L, ATXN7, AUNIP, AURKA, AUTS2, AXIN1, AZIN1, B3GALNT2, B4GALNT1, B4GALNT3, B4GALT1, B4GALT2, B4GALT5, BACE1, BACE2, BACH1, BAG1, BAG2, BAG5, BAMBI, BANK1, BAZ1B, BCCIP, BCKDK, BCL2, BCL2L13, BCL6, BCL7C, BDH1, BDKRB2, BDP1, BEND6, BHLHE40, BICRAL, BLMH, BLOC1S2, BLTP3A, BLTP3B, BLVRA, BMAL2, BMI1, BMPER, BMPR1A, BMPR1B, BMPR2, BRAF, BRCA2, BRD10, BRD3OS, BRD7, BRMS1L, BRWD1, BSPRY, BTBD3, BTBD6, BTF3L4, BYSL, C11orf24, C12orf75, C14orf132, C1orf21, C1orf216, C2orf68, C2orf69, C2orf72, C5orf24, C6orf120, C6orf62, C8orf33, C9orf78, CA12, CAAP1, CAB39L, CABCOCO1, CACNA1D, CACNB3, CACNG4, CACUL1, CACYBP, CADM1, CALM1, CAMK1D, CAMK2D, CAMK2G, CAMKK2, CAMKMT, CAMLG, CAMTA1, CAP2, CAPNS1, CAPRIN1, CAPZA2, CASP2, CASP3, CBL, CBR1, CBX1, CCAR1, CCDC6, CCDC69, CCDC86, CCDC88C, CCDC92, CCDC93, CCM2L, CCN1, CCN2, CCNA2, CCNB1IP1, CCNC, CCNF, CCNG1, CCNI, CCNJ, CCNY, CCSER2, CCT6A, CDC20, CDC25B, CDC26, CDC42BPA, CDC42SE1, CDC50B, CDC6, CDC73, CDCA5, CDCA7, CDK2AP1, CDK4, CDK5RAP1, CDK6, CDK8, CDS1, CDS2, CDV3, CDYL, CDYL2, CEBPG, CECR2, CENPL, CENPN, CENPO, CENPU, CENPV, CEP120, CEP128, CEP135, CEP15, CEP170, CEP20, CEP290, CEP55, CEP70, CEP83, CERCAM, CERK, CERS6, CFAP97, CHCHD3, CHCHD4, CHD1, CHD1L, CHD7, CHDH, CHKA, CHMP3, CHN1, CHPT1, CHRAC1, CHST11, CHST15, CHUK, CIAO1, CIBAR1, CIPC, CIZ1, CLDN1, CLEC3A, CLIC4, CLIP1, CLIP4, CLMN, CLNS1A, CLOCK, CLPTM1L, CLTCL1, CMC2, CMPK1, CMPK2, CMTM3, CNBP, CNOT4, CNOT6, CNOT7, CNOT9, CNPY2, CNST, COA1, COA7, COL27A1, COL5A1, COPRS, CORO1C, COX20, CPAP, CPNE2, CPSF6, CPSF7, CREB1, CREBL2, CRK, CRKL, CRTC3, CRYL1, CS, CSGALNACT2, CSMD3, CSNK1G3, CSNK2A1, CSNK2A2, CSPP1, CSRNP1, CSRNP2, CTDNEP1, CTDSP2, CTNNAL1, CTNNBL1, CTNND2, CTPS1, CTTNBP2, CUL1, CXADR, CXorf38, CYB5R4, CYBRD1, CYFIP2, CYREN, CYRIB, DAB2IP, DACH1, DAP, DBNDD1, DCAF10, DCAF12, DCAF13, DCAF17, DCAF4, DCAF6, DCDC2, DCLRE1B, DCP2, DCTD, DCUN1D3, DCUN1D4, DCUN1D5, DDAH1, DDHD1, DDHD2, DDIAS, DDX10, DDX20, DDX21, DDX28, DDX31, DDX60, DDX60L, DEDD, DEGS1, DEK, DENND10, DENND11, DENND1B, DENND5A, DENR, DEPDC1, DEPDC1B, DESI1, DESI2, DGKH, DHRS3, DHTKD1, DICER1, DIPK1A, DIXDC1, DKC1, DLC1, DMRTA1, DNAAF2, DNAAF9, DNAJA1, DNAJC10, DNAJC2, DNAJC21, DNAJC22, DNAJC27, DNAJC8, DNAJC9, DNTTIP2, DOCK5, DOCK8, DONSON, DOP1A, DPH1, DPH2, DR1, DRAM1, DROSHA, DSC2, DSTN, DTD2, DTNA, DTNB, DTX3L, DUSP1, DUSP12, DUSP3, DUSP5, DYM, DYNC2H1, DYNLL1, DYRK2, E2F3, E2F4, E2F6, ECI2, EDARADD, EDN1, EDRF1, EEF1A1, EEIG2, EFCAB13, EFCAB14, EGR1, EGR2, EGR3, EHF, EI24, EID3, EIF1AX, EIF2AK1, EIF2AK2, EIF2AK4, EIF2B1, EIF2S1, EIF2S2, EIF3L, EIF3M, EIF4B, EIF4EBP2, EIF4G2, EIF4H, EIF5, ELF5, ELK3, ELK4, ELOVL7, EMB, EMC8, EMG1, ENAH, ENSA, ENTPD5, ENTR1, EPAS1, EPB41, EPB41L4B, EPB41L5, EPC2, EPHX4, EPOP, EPS15, EPS8, ERAP1, ERC1, ERC2, ERGIC1, ESCO1, ESD, ESF1, ESPL1, ESRP1, ESYT2, ETF1, ETNK2, ETS2, ETV5, EXOC5, EXOSC2, EYA2, EYA4, F2RL1, F7, FAHD1, FAM107B, FAM120AOS, FAM133A, FAM133B, FAM149A, FAM169A, FAM171B, FAM177A1, FAM199X, FAM20B, FAM217B, FAM220A, FAM234B, FAM3C, FAM53C, FAM8A1, FAM91A1, FAR2, FASTKD4, FAT1, FBXO17, FBXO2, FBXO27, FBXO45, FBXO7, FBXW11, FBXW2, FECH, FEM1B, FEM1C, FERMT2, FEZ2, FGF12, FGFR1, FGFR1OP2, FGFR2, FHIP2A, FHL1, FHL2, FIGN, FKBP1A, FKTN, FLOT1, FLT3, FMNL3, FNIP2, FOS, FOSB, FOXA1, FOXM1, FOXN3, FRMD4A, FRS2, FSD1L, FSTL3, FTH1, FTL, FURIN, FUT9, FYN, FYTTD1, FZD3, GAB1, GAB2, GABBR1, GABBR2, GALNT1, GALNT11, GALNT14, GALNT16, GALNT6, GARS1, GATC, GBP1, GCA, GCC1, GCH1, GCLC, GCLM, GCNT2, GCOM1, GDAP1, GDAP2, GDE1, GDNF, GEM, GET1, GFOD1, GFOD2, GHR, GINS1, GINS2, GJB7, GLI3, GLO1, GLRX5, GLS, GLTP, GMEB1, GMFB, GMPR, GNA13, GNAI1, GNAS, GNAZ, GNB4, GNB5, GNG12, GNL1, GNL2, GNPNAT1, GNPTAB, GOT2, GPATCH4, GPBP1L1, GPCPD1, GPR137C, GPR157, GPR160, GPR161, GPR179, GPSM2, GPT2, GPX2, GPX3, GRB10, GRHL1, GRHL3, GRIK3, GRIP1, GRK3, GRPEL1, GRPEL2, GRSF1, GSE1, GSPT1, GSTCD, GSTM3, GSTM4, GTF2A1, GTF2E2, GTF2F2, GTF2H1, GTF3A, GTF3C4, GTF3C6, GTSE1, GUCD1, GZF1, H2AZ2, HAPSTR1, HDAC3, HDGF, HDGFL3, HDHD5, HEBP1, HECA, HECTD2, HEG1, HENMT1, HERC6, HES1, HEY1, HILPDA, HIPK1, HIPK2, HIPK3, HIVEP1, HIVEP2, HLA-DRB1, HMGA1, HMGB1, HMGN1, HMGN4, HMGN5, HNRNPA1, HNRNPDL, HNRNPR, HNRNPUL1, HOMER1, HOMER2, HOOK1, HOOK3, HRK, HS6ST2, HSDL1, HSPA13, ICA1L, ICE1, ICMT, IDH3B, IER2, IER5, IFI27, IFI6, IFIH1, IFIT1, IFIT3, IFIT5, IFITM3, IFT22, IFT52, IFT57, IGF2BP2, IGSF3, IKZF5, IL1R1, IL20RA, IL6R, IL6ST, ILK, ILRUN, IMMT, IMP4, IMPA2, IMPACT, IMPDH1, ING2, ING3, INO80D, INPP4A, INSIG2, INTS13, IPMK, IPPK, IQCB1, IRAK1, IRF1, IRF2BP2, IRF9, IRX3, IRX5, ISCA1, ISCU, ISG20L2, ITGB1BP1, ITGB5, ITGB6, ITM2C, ITPR1, ITPRIPL2, JADE1, JADE3, JAK1, JDP2, JOSD1, JPH1, JPT2, JUN, JUND, KANSL2, KANSL3, KATNAL1, KCMF1, KCNMA1, KCNMB4, KCNS3, KCTD15, KCTD20, KCTD3, KCTD6, KDM1A, KIAA0040, KIAA0232, KIAA1191, KIAA1210, KIAA1958, KICS2, KIF12, KIF13A, KIF18A, KIF1A, KIF1C, KIF20A, KIF3A, KIF3B, KIF3C, KIF5C, KITLG, KLF10, KLF11, KLF6, KLHDC2, KLHL15, KLHL23, KLHL5, KMT5A, KNOP1, KNSTRN, KPNA3, KRABD3, KRAS, KRT4, KRT80, KTN1, LACTB, LAMB1, LAPTM4B, LARGE1, LCOR, LCP1, LDAF1, LDLRAD3, LDLRAD4, LEF1, LGALS8, LGALSL, LHFPL5, LHX1, LHX4, LIFR, LIMCH1, LIMK1, LIMS1, LIN52, LIN54, LITAF, LRATD1, LRATD2, LRCH1, LRFN5, LRIG1, LRIG2, LRIG3, LRP1B, LRP2, LRP8, LRR1, LRRC1, LRRC42, LRRC58, LRRC8B, LRRC8D, LSM14A, LSM8, LTAP1, LTV1, LUC7L2, LXN, LY6E, LYAR, LYPLA1, LYRM4, LYSMD2, MACIR, MACROH2A1, MAF1, MAGI3, MAK16, MAL2, MALRD1, MAN1A2, MAP1B, MAP1LC3B, MAP3K2, MAP3K9, MAP4K5, MAPK10, MAPK6, MAPK9, MAPKAP1, MAPKAPK2, MAPKAPK5, MAPRE1, MARCKSL1, MARK1, MARK3, MARS1, MARVELD1, MAST2, MAVS, MBD4, MBD5, MBOAT2, MCC, MCCC2, MCFD2, MCL1, MCM3, MCUR1, MDGA1, MDM2, MDM4, MEA1, MEAF6, MED1, MED13L, MED21, MED22, MED28, MED9, MEGF9, MEST, MET, METAP2, METTL1, METTL15, METTL4, METTL8, METTL9, MEX3A, MFAP3L, MFF, MFHAS1, MFSD6, MGAT4A, MGME1, MICALL1, MID1, MIDEAS, MIER1, MIF4GD, MIMS2, MIOS, MIS18BP1, MITF, MKKS, MLF2, MLKL, MLLT10, MLLT3, MLLT6, MMD, MMS22L, MOAP1, MOB1A, MOCS1, MOCS2, MPHOSPH6, MPHOSPH8, MPP3, MPZL1, MREG, MRFAP1, MRGBP, MRPL15, MRPL19, MRPL45, MRPL57, MRPS10, MRPS15, MRPS26, MRPS5, MRS2, MSANTD3, MSI1, MSL1, MSL2, MSRB1, MT-ATP6, MT-CO1, MT-CO2, MT-CO3, MT-CYB, MT-ND1, MT-ND2, MT-ND4, MT-ND4L, MT-ND5, MT2A, MTARC1, MTCH1, MTDH, MTERF3, MTF1, MTFR1, MTHFD1L, MTHFD2, MTHFD2L, MTMR12, MTMR2, MTPN, MTRR, MTUS1, MX1, MXI1, MYB, MYBL1, MYBL2, MYC, MYEF2, MYO5A, MYORG, MYRIP, MYSM1, N4BP2L2, N4BP3, NAA16, NAA20, NAA25, NAA30, NAA50, NAB1, NABP2, NAMPT, NANP, NAP1L1, NAP1L4, NASP, NAT10, NAXE, NBN, NBPF14, NBPF26, NBPF9, NCAPG2, NCF2, NCK2, NCOA2, NCOA7, NCS1, NDRG3, NDST1, NDUFAF6, NEB, NEBL, NEDD1, NEK2, NEK3, NEK4, NEK6, NEK7, NENF, NETO2, NFAT5, NFATC3, NFIA, NFIB, NFS1, NFX1, NFYA, NFYB, NHP2, NIN, NINJ1, NIP7, NKAIN1, NKAPD1, NKX3-1, NLE1, NLN, NME4, NMT2, NOB1, NOC3L, NOL10, NOLC1, NOM1, NOP14, NOP16, NOP56, NOP58, NPIPB15, NPNT, NQO1, NQO2, NR2F6, NR3C1, NR4A1, NR4A2, NR4A3, NR5A2, NR6A1, NRAS, NRBP1, NRP1, NSD2, NSMAF, NSMF, NT5C3A, NT5C3B, NTAN1, NTAQ1, NUAK1, NUCLEOLIN, NUDT3, NUDT4, NUFIP1, NUP50, NUP58, NUP98, NXPE3, NXT1, OAS1, OAS2, OAS3, OASL, OAT, OBSCN, ODC1, OGFR, OGFRL1, OLA1, ONECUT1, ORAI2, ORC1, ORC6, OSBPL11, OSBPL1A, OSBPL6, OSBPL8, OSBPL9, OSER1, OSGIN2, OTUD4, OTUD7B, OTULIN, OTULINL, P2RX4, P2RY6, PA2G4, PABPC1, PABPC4, PADI2, PAICS, PAIP1, PAK1IP1, PALB2, PALLD, PAN3, PANK2, PANK3, PANX1, PAPOLA, PAQR3, PAQR4, PAQR5, PARD6B, PARP12, PARP14, PARP8, PARP9, PARPBP, PATL1, PAWR, PAXBP1, PAXIP1, PBDC1, PBX1, PCDH10, PCDH19, PCDHA1, PCDHA3, PCDHA4, PCDHA5, PCDHA9, PCGF3, PCGF5, PCGF6, PCMT1, PCNP, PCNX1, PDAP1, PDCD11, PDCD2, PDCD4, PDCL3, PDE10A, PDE4D, PDHX, PDIK1L, PDLIM1, PDLIM5, PDP1, PDS5A, PDS5B, PDSS1, PDZD8, PEA15, PEF1, PEG10, PEX26, PEX5, PFN2, PGAP1, PGM5, PHACTR2, PHAX, PHB2, PHC2, PHF10, PHF20L1, PHGDH, PHLPP2, PHTF1, PI4KB, PIAS2, PIP4K2B, PITPNB, PITPNC1, PITPNM2, PKIA, PKIB, PLAGL1, PLAGL2, PLCB1, PLCE1, PLCH1, PLEKHA8, PLEKHF2, PLEKHG1, PLEKHH1, PLEKHO1, PLEKHS1, PLIN2, PLOD2, PLS3, PLSCR1, PM20D2, PMP22, PNRC2, PODXL, PODXL2, POGK, POLDIP2, POLE3, POLL, POLR1B, POLR1D, POLR1E, POLR1F, POLR2D, POLR3F, POMK, POMP, POP1, POU2F1, PPA1, PPAT, PPIA, PPIL4, PPM1A, PPM1G, PPP1CC, PPP1R14B, PPP1R8, PPP1R9A, PPP2R2C, PPP2R2D, PPP2R5E, PPP3CA, PPP4R1, PPP4R4, PPT1, PPTC7, PRCP, PRDM15, PRDM4, PRDX1, PREB, PRELID1, PRELID3B, PRICKLE2, PRKAB2, PRKACB, PRKAG2, PRKAR2B, PRKCH, PRKD3, PRLR, PRMT2, PRMT6, PROSER1, PRP4K, PRPF38A, PRPF38B, PRR3, PRRG4, PRTG, PRUNE1, PRXL2A, PRXL2C, PSME1, PSMG1, PSPC1, PTAR1, PTBP2, PTBP3, PTDSS1, PTEN, PTGER2, PTGER3, PTGES2, PTK7, PTMS, PTP4A2, PTPA, PTPN11, PTPN13, PTPN2, PTPN4, PTPN9, PTPRA, PTRH2, PUM3, PURA, PURB, PUS7, PWP1, PWWP3B, PYGL, PYGO1, QKI, QSER1, QTRT2, R3HDM1, R3HDM2, RAB11FIP2, RAB11FIP3, RAB15, RAB22A, RAB30, RAB32, RAB33B, RAB3IP, RAB4A, RAB7A, RAB8B, RABGGTB, RAC1, RAD23B, RAD51AP1, RAF1, RAI14, RALA, RALBP1, RALGPS2, RANBP9, RAP2A, RAP2C, RAPGEF1, RAPH1, RASEF, RASSF3, RASSF8, RAVER2, RBAK, RBBP8, RBBP9, RBFA, RBM17, RBM19, RBM25, RBM28, RBM39, RBMS2, RC3H1, RC3H2, RCAN1, RCAN3, RCC1, RCHY1, RCN1, REC8, REEP1, REEP3, REL, REPIN1, RETREG1, RETREG2, REV3L, RFC1, RFC2, RFC3, RFK, RFLNB, RFWD3, RFX7, RGL3, RGS16, RGS17, RGS19, RHEB, RHNO1, RHOB, RHOQ, RHOT1, RHOU, RIC1, RIDA, RIGI, RILPL2, RIMKLB, RIMOC1, RIMS4, RIOX1, RIPK2, RIPK4, RMND5B, RNASEH1, RNASEH2B, RND3, RNF10, RNF11, RNF114, RNF138, RNF139, RNF141, RNF144A, RNF152, RNF157, RNF168, RNF187, RNF19A, RNF2, RNF220, RNF24, RNF4, RNF41, RNF6, RNPS1, RPAP3, RPF2, RPIA, RPL11, RPL12, RPL14, RPL21, RPL22L1, RPL27A, RPL28, RPL3, RPL36A, RPL41, RPL5, RPL7, RPL7L1, RPLP0, RPP40, RPRD1A, RPS2, RPS23, RPS27, RPS3, RPS3A, RPS4X, RPS6, RPS6KB1, RPS6KC1, RPUSD4, RRAGC, RRAGD, RRAS2, RRP12, RRP15, RRP1B, RRP36, RSBN1, RSL1D1, RSL24D1, RSRC2, RTKN, RUFY3, RWDD1, RYK, SAMD4A, SAMD8, SAMD9, SAV1, SAYSD1, SBDS, SCML1, SCML2, SDC2, SEC14L1, SEC14L2, SEC22C, SEH1L, SELENON, SENP1, SENP2, SENP6, SEPHS1, SEPTIN10, SEPTIN11, SEPTIN6, SERBP1, SERPINB6, SERTAD2, SERTAD4, SET, SETBP1, SETD3, SETD7, SF3A3, SFMBT2, SGCE, SGK3, SGO1, SGPP1, SH3BGRL, SH3BP4, SH3D19, SH3TC1, SH3YL1, SHFL, SHISA9, SHLD2, SHMT2, SHOC2, SHTN1, SIAH2, SIDT1, SIKE1, SINHCAF, SIPA1L1, SIX4, SKA2, SKA3, SKP2, SLAIN1, SLAIN2, SLC11A2, SLC16A1, SLC16A6, SLC19A2, SLC1A1, SLC1A4, SLC22A4, SLC22A5, SLC25A1, SLC25A13, SLC25A15, SLC25A16, SLC25A23, SLC25A25, SLC25A30, SLC25A33, SLC25A36, SLC25A39, SLC25A4, SLC25A43, SLC25A44, SLC25A51, SLC30A9, SLC31A2, SLC35A3, SLC35A4, SLC36A4, SLC39A8, SLC39A9, SLC3A2, SLC41A2, SLC4A8, SLC5A6, SLC60A2, SLC6A9, SLC7A1, SLC7A11, SLC7A5, SLC7A6, SLIT1, SLK, SMAD2, SMAD5, SMAD7, SMAGP, SMARCD1, SMC3, SMC5, SMG7, SMIM10L1, SMIM12, SMIM13, SMIM15, SMKR1, SMTNL2, SMYD2, SMYD3, SMYD5, SNCAIP, SNN, SNRNP25, SNRNP48, SNTB2, SNX12, SNX24, SNX25, SNX3, SNX5, SNX7, SOBP, SOCS3, SOCS4, SOCS5, SOCS6, SOD2, SORL1, SOWAHC, SP110, SP3, SPATA17, SPATS2, SPATS2L, SPDL1, SPG21, SPIN1, SPIRE1, SPMIP5, SPOPL, SPRED2, SPRING1, SPRY1, SPRY4, SPRYD4, SQLE, SRD5A1, SRF, SRI, SRM, SRP72, SRPK1, SRR, SRRD, SRSF10, SRSF11, SRSF3, SRSF9, SSH1, SSR2, SSRP1, SSX2IP, ST3GAL1, ST7, STAMBP, STARD7, STAT1, STAU1, STAU2, STIL, STK17A, STK17B, STK35, STK4, STK40, STMN1, STMP1, STN1, STON1, STON2, STRADB, STRN, STUB1, STX17, STX18, STX3, STX6, STXBP1, STYX, SUMO1, SUMO3, SUPT20H, SUV39H2, SVEP1, SVIP, SYCP2, SYK, SYNCRIP, SYNE3, SYNPO2, SYT12, SYT17, TAB2, TAB3, TACC1, TACO1, TADA3, TAF11, TAF1D, TAF4B, TAF5L, TAOK1, TAP1, TAP2, TAPT1, TARS1, TBC1D1, TBC1D13, TBC1D14, TBC1D20, TBC1D30, TBC1D8, TBL1X, TCEA1, TCERG1, TCF7L2, TCFL5, TCTA, TDP1, TDRD1, TDRD5, TEAD1, TEAD4, TENT4A, TENT5A, TET1, TEX261, TFAM, TFAP2C, TFE3, TGFBR1, TGFBR3, TGFBRAP1, TGIF2, TGS1, THAP11, THAP12, THAP4, THOC7, THRA, TIAM1, TIMCC, TIMM9, TIMP3, TLCD3A, TLK1, TMCC1, TMED2, TMED8, TMEM106C, TMEM109, TMEM123, TMEM167B, TMEM170A, TMEM170B, TMEM183A, TMEM192, TMEM203, TMEM229B, TMEM237, TMEM263, TMEM268, TMEM64, TMEM65, TMEM94, TMPRSS13, TMPRSS2, TMPRSS3, TMT1A, TMX4, TNFRSF10A, TNFRSF12A, TNIK, TNPO3, TNS3, TOMM34, TOMM40L, TOP6BL, TOPORS, TOR1AIP2, TOR3A, TPD52, TPD52L1, TPGS2, TPI1, TPM1, TPM3, TPM4, TPT1, TPX2, TRA2B, TRAF5, TRAF7, TRAPPC10, TRAPPC3, TRDMT1, TRIAP1, TRIB1, TRIM14, TRIM2, TRIM27, TRIM33, TRIM36, TRIM37, TRIM44, TRIM71, TRIP13, TRMT6, TRPC1, TRPM7, TRPS1, TRUB2, TSC22D1, TSEN15, TSEN2, TSPAN17, TSPAN33, TTC17, TTC3, TTC39A, TTC39C, TTC7B, TTC9, TTF2, TTL, TTLL4, TTPAL, TUBA1A, TUBA1B, TUBB, TUBB6, TUFT1, TUG1, TUSC1, TWSG1, TXNL4A, TXNRD1, TXNRD3, TYRO3, TYW2, TYW3, UAP1, UBAC1, UBAP1, UBAP2, UBE2D2, UBE2D3, UBE2D4, UBE2E1, UBE2G2, UBE2J1, UBE2K, UBE2L6, UBE2Q1, UBE2Q2, UBE2QL1, UBE3C, UBE3D, UBL3, UBN2, UBOX5, UBQLN4, UBTD2, UBXN2A, UBXN2B, UBXN7, UCK2, UFM1, UFSP2, UHMK1, UHRF2, UNC119B, UNG, URB2, URI1, UROS, USB1, USF3, USP1, USP10, USP12, USP18, USP27X, USP28, USP3, USP31, USP32, USP38, USP39, USP45, USP46, USP53, UST, UTP20, UTP23, UTP4, VEGFA, VEGFB, VEZT, VIM, VMA21, VMP1, VOPP1, VPS26B, VPS54, VRK1, VTI1B, WAC, WARS1, WARS2, WASF1, WASF3, WASHC2A, WBP1L, WBP4, WDFY1, WDFY2, WDR1, WDR26, WDR3, WDR43, WDR45B, WDR72, WDR77, WDTC1, WEE1, WIPF1, WNK1, WSB2, WWC2, WWC3, WWOX, WWP1, XAF1, XBP1, XPO4, XPO6, XPOT, YAP1, YARS1, YBX1, YBX3, YES1, YKT6, YRDC, YTHDF3, YWHAH, YWHAQ, YY1, ZBED3, ZBTB10, ZBTB2, ZBTB21, ZBTB24, ZBTB35, ZBTB37, ZBTB39, ZBTB44, ZC3H13, ZC3H15, ZC3H8, ZC3HAV1L, ZCCHC10, ZCCHC17, ZCRB1, ZDHHC16, ZDHHC18, ZDHHC20, ZDHHC3, ZFAND3, ZFP1, ZFP36L1, ZFP36L2, ZFP37, ZFP90, ZFP91, ZFR, ZHX3, ZMYM2, ZMYM5, ZMYND11, ZMYND8, ZNF100, ZNF107, ZNF121, ZNF124, ZNF134, ZNF138, ZNF140, ZNF141, ZNF146, ZNF195, ZNF200, ZNF239, ZNF26, ZNF273, ZNF286A, ZNF300, ZNF304, ZNF320, ZNF326, ZNF329, ZNF331, ZNF354A, ZNF354C, ZNF385A, ZNF398, ZNF418, ZNF43, ZNF431, ZNF436, ZNF44, ZNF440, ZNF441, ZNF451, ZNF460, ZNF462, ZNF468, ZNF483, ZNF485, ZNF486, ZNF492, ZNF496, ZNF543, ZNF551, ZNF552, ZNF555, ZNF557, ZNF561, ZNF562, ZNF57, ZNF578, ZNF607, ZNF614, ZNF615, ZNF618, ZNF639, ZNF652, ZNF664, ZNF675, ZNF678, ZNF680, ZNF681, ZNF689, ZNF704, ZNF711, ZNF714, ZNF716, ZNF726, ZNF727, ZNF730, ZNF736, ZNF746, ZNF77, ZNF772, ZNF777, ZNF778, ZNF783, ZNF786, ZNF793, ZNF800, ZNF805, ZNF823, ZNF827, ZNF829, ZNF85, ZNF850, ZNF875, ZNF888, ZNF891, ZNF98, ZNFX1, ZNG1A, ZNG1B, ZNG1E, ZNG1F, ZRANB1, ZYG11A, ZYG11B, ZYX, ZZZ3
Column: 41419_2025_7423_MOESM2_ESM.xlsx-enriched_protein_coding-Gene

Genes (1008): ABCA10, ABCA6, ABCA7, ABCA9, ABCB9, ABHD17A, ACADS, ACAP3, ADAM2, ADAM8, ADCY5, ADCY7, ADGRE2, ADGRL1, ADISSP, ADM5, ADRM1, AGAP2, AGAP3, AGAP9, AGBL2, AGER, AGPAT2, AGR3, AIFM2, AIFM3, AIP, AJM1, AK1, AKNA, ALDH3B2, ALDH4A1, ALDH8A1, ALDOC, ALG12, ALPK3, AMDHD2, AMH, AMHR2, AMPD2, AMY2B, ANK2, ANKHD1-EIF4EBP3, ANKRD13D, ANKRD23, ANKRD39, ANKRD9, AOC2, AOC3, AOX1, AP1M1, AP5Z1, APC2, APRT, ARAP1, ARFGAP1, ARG2, ARHGAP27, ARHGAP30, ARHGEF1, ARHGEF10L, ARHGEF19, ARHGEF2, ARHGEF25, ARL2, ARL9, ARMC6, ARMC7, ARRDC1, ARSK, ASPHD1, ASPSCR1, ATAD3A, ATAD3B, ATF3, ATG2A, ATG4D, ATP13A1, ATP13A2, ATP2A1, ATP5MF-PTCD1, ATP6V0E2, ATP8B3, AVIL, B3GAT3, B4GALNT4, B4GALT2, B4GALT7, BAAT, BAD, BAIAP3, BATF, BBLN, BCAR1, BCAT2, BCL2L10, BHLHA15, BLVRB, BMP1, BMP8A, BNIPL, BOP1, BRAT1, BSG, BST2, BTBD16, BTBD2, C12orf57, C15orf62, C17orf107, C18orf32, C19orf18, C19orf25, C19orf38, C1QTNF9, C1orf162, C1orf35, C20orf204, C3orf62, C4A, C5AR1, C8G, C8orf88, CACNA1B, CACNA1H, CACNB4, CACTIN, CARD9, CARMIL2, CASP14, CASS4, CATSPER4, CAVIN4, CCDC106, CCDC124, CCDC134, CCDC138, CCDC154, CCDC17, CCDC181, CCDC28B, CCDC40, CCDC57, CCDC62, CCDC89, CCNP, CCT6B, CD101, CD163L1, CD226, CD302, CD320, CDH24, CDK2AP2, CDK5R1, CDKL2, CDKL4, CDR2L, CDT1, CEL, CELSR3, CENPB, CENPX, CEP131, CEP170B, CERS3, CETP, CFAP141, CFAP251, CFAP44, CFAP70, CHCHD5, CHCHD6, CHD2, CHD5, CHLSN, CHMP1A, CHPF, CHRNA10, CHTF18, CILP, CILP2, CIMAP3, CKB, CLCN7, CLDN11, CLDN15, CLEC18A, CLEC18B, CLGN, CLIC3, CLUH, CNGB3, CNIH2, CNKSR3, CNP, CNTF, COL11A2, COL20A1, COL7A1, COMT, COPE, CORO1A, CORO1B, COXFA4L2, CPNE9, CPSF1, CPT1C, CPTP, CRYBB3, CSKMT, CSMD3, CSPG5, CSRP2, CTSD, CTU1, CTU2, CXXC1, CYB5D1, CYBA, CYC1, CYP26C1, CYP2D6, CYP2D7, DAB2, DAPK3, DBN1, DBNDD1, DCAF4L1, DCXR, DDN, DDX49, DDX60L, DEDD2, DEF6, DEF8, DGCR6L, DGKI, DGKQ, DHX37, DHX58, DLG4, DMPK, DNAH1, DNAH10, DNAH12, DNAH17, DND1, DNHD1, DNLZ, DOK3, DOK4, DOK7, DOT1L, DPF1, DPH2, DPM2, DPM3, DPP7, DPYSL4, DRICH1, DTX2, DUS3L, DUS4L-BCAP29, DVL1, DYNC2I2, DYRK1B, DYSF, ECM1, EDNRA, EFCAB8, EGFL7, EGLN1, EID3, EIF3G, ELMO3, ELOB, EML3, EMP3, ENKD1, ENO3, EOGT, EPHB3, EPHX3, EPN1, EPN3, ERC2, ERVW-1, ESAM, ESRRA, ESS2, ETFB, EXOSC4, EXOSC5, FAAP100, FAM131A, FAM171A2, FAM174C, FAM180B, FAM184A, FAM194C, FAM209A, FAM209B, FAM234A, FAM3A, FAM53B, FASN, FASTK, FBLN5, FBXL13, FBXL19, FBXL22, FBXL6, FBXO41, FBXO43, FBXO6, FBXW10, FBXW10B, FBXW9, FCER1G, FCHO1, FCSK, FERMT3, FGF18, FGFRL1, FHOD1, FILIP1L, FITM1, FKBP11, FKBP8, FLACC1, FLOT1, FNDC10, FNDC7, FOSB, FOXD4, FOXD4L1, FRY, FRZB, G6PD, GAA, GADD45GIP1, GALK1, GARIN1A, GARIN2, GARIN4, GAS6, GCAT, GCHFR, GCNA, GDF9, GDPD2, GEM, GMIP, GMPPB, GNAT1, GNB1L, GNB2, GNB5, GNRH1, GP5, GPBAR1, GPC1, GPD1, GPHRB, GPR137C, GPR75, GPR83, GPRC5C, GPRIN1, GPS1, GPSM1, GPT, GPX1, GPX2, GRB14, GRB7, GRIN2C, GRM2, GUCA1B, GUK1, H1-10, H1-4, H1-5, H2AC12, H2AC13, H2AC14, H2AC8, H2BC13, H3C1, H3C11, H3C13, H3C3, H3C7, H4C1, H4C11, H4C6, HACL2, HAGHL, HAL, HAMP, HCLS1, HCN2, HDAC5, HDC, HELZ2, HES6, HGFAC, HGH1, HK3, HLA-DMA, HMGA1, HMOX1, HPX, HRAS, HS6ST1, HSD11B1L, HSF4, HSF5, HSPB1, HTRA4, HYAL2, HYAL3, ICAM3, ID3, IDNK, IER3, IFFO1, IFI27, IFI6, IFITM1, IFITM10, IFITM2, IFITM3, IGFBP2, IKBKE, IKBKG, IKZF4, IL17RE, IL20RB, IMPG2, INF2, INPP5E, IQCN, IRAK2, IRF3, IRF7, ISG15, ISG20, ISOC2, ISYNA1, ITGA10, ITGA2B, ITGA9, ITGB1BP2, ITGB7, IZUMO1, JAG2, JAML, JDP2, JMJD6, JUNB, JUP, KAT2A, KCNAB3, KCND1, KCNJ14, KCNJ8, KCP, KDM4B, KLC2, KLHL17, KLHL21, KLHL25, KLHL3, KPTN, KRT13, KRT15, KRT19, KRT23, LAD1, LAG3, LAMA5, LAMB1, LAMB4, LASP1NB, LAT2, LCT, LENG1, LGALS3BP, LGALS4, LIF, LIMD2, LLGL1, LLGL2, LMCD1, LMNA, LMOD3, LRFN4, LRGUK, LRIT3, LRP3, LRP5, LRRC14, LRRC37A2, LRRC37A3, LRRC45, LRRC69, LRRN4CL, LRTM3, LRWD1, LSMEM1, LSMEM2, LSR, LYPLA2, LZTR1, MAB21L3, MAFK, MALRD1, MAMDC4, MAN2B1, MAP2K3, MAP2K7, MAP3K11, MAP3K14, MAP4K2, MAP7D2, MAPK11, MAPK12, MAPK8IP1, MAPK8IP3, MAPKBP1, MATN3, MBD3, MC1R, MCM5, MCOLN3, MCRIP1, MCRIP2, MDC1, MED16, METRN, METTL26, MGRN1, MICALL2, MIIP, MINAR2, MLST8, MMP14, MMP15, MNMIP1, MOB2, MOB3A, MPP2, MPP4, MRC2, MRM1, MROH6, MRPL38, MRPL4, MSANTD1, MSH4, MSI1, MSRB1, MSS51, MT1X, MT2A, MTG2, MTMR11, MUC20, MVD, MVK, MXD4, MYBPHL, MYH3, MYL6B, MYO15A, MYO18A, MYO1A, MYO1G, MYO7A, MYOCOS, N4BP2L1, N4BP3, NAA10, NACC1, NAGLU, NAIP, NAPRT, NBPF20, NCALD, NCAPH2, NCKAP5L, NCKIPSD, NDOR1, NDRG1, NDUFA13, NDUFB7, NDUFS6, NDUFS8, NEB, NECAB2, NEK10, NEK8, NEK9, NES, NEXN, NFKBIB, NFKBID, NFS1, NIBAN2, NINJ1, NMB, NME3, NOL3, NOSIP, NOTCH3, NOXRED1, NPB, NPEPL1, NPHP4, NPIPB11, NPIPB6, NPR1, NPR2, NPRL3, NR1H2, NR2E3, NR2F6, NR4A1, NRM, NSMF, NT5C, NT5DC2, NTMT1, NUBP2, NUDT1, NUDT22, NUMBL, OAS1, OBSCN, OGFR, OIT3, OLFML3, OR8A1, OSBPL5, OSGIN1, OTOA, OVCH1, P2RY11, PACS2, PACSIN3, PAFAH1B3, PAK4, PAPLN, PARD6A, PAXX, PCDHGA8, PCNX3, PCYT2, PDE2A, PDGFRL, PDLIM2, PEMT, PFKFB4, PFKL, PGAP6, PGLS, PHKG2, PHLDB1, PHPT1, PHYHD1, PIDD1, PILRA, PIN1, PIP5KL1, PITPNM1, PKD1L1, PKN3, PLA2G3, PLA2G4F, PLAC8L1, PLEKHA6, PLEKHD1, PLEKHO1, PLIN1, PLK3, PLOD1, PLXNA3, PLXNA4, PLXNB1, PLXNB2, PNLDC1, PNPLA6, POLD1, POLM, POLN, POLR2E, POLR2J, POLR2L, POLRMT, POMT1, POPDC2, PPFIA3, PPFIA4, PPP1R12C, PPP1R16A, PPP1R37, PPP1R3F, PPP4C, PRKAR1B, PRKD1, PRKD2, PRLH, PRMT2IP, PRRT2, PSMD9, PTOV1, PTPRH, PUF60, PYCARD, PYGM, QRICH2, QTRT1, RAB44, RABEP2, RABGGTA, RAET1G, RAMP3, RAPSN, RASA4, RASAL1, RASGRF2, RASGRP2, RASIP1, RASL10A, RASSF7, RBBP8NL, RBM10, RBM42, REC8, RECQL4, REEP2, RELB, RENBP, REP15, RFNG, RGS16, RHBDL1, RHOBTB2, RHOF, RHOT2, RILP, RIN1, RNF152, RNF166, RNF215, RNH1, ROGDI, ROPN1L, RPL28, RPL35, RPL36, RPL8, RPLP1, RPLP2, RPRM, RPS15, RPS28, RPS9, RPUSD1, RRH, RRP12, RRP9, RSPH10B2, RSPH9, RSRP1, RTN4RL1, RUSC1, RUVBL2, SACK1E, SACK1G, SART1, SBF1, SBNO2, SCAF1, SCARF1, SCIN, SCRIB, SCYL1, SDF2L1, SDF4, SDR16C5, SDSL, SELENOO, SEMA3B, SEMA4C, SERPINC1, SERPINE2, SERPINF2, SF3A2, SF3B5, SFN, SGTA, SH2B2, SH2D5, SH3BP1, SH3GL1, SHROOM1, SIDT2, SIGIRR, SIM1, SIPA1, SIRT6, SIRT7, SIVA1, SLC16A3, SLC22A1, SLC22A13, SLC22A14, SLC25A10, SLC25A34, SLC26A11, SLC26A5, SLC26A6, SLC27A5, SLC2A4RG, SLC2A5, SLC2A6, SLC2A8, SLC33A2, SLC38A10, SLC38A12, SLC38A3, SLC39A13, SLC39A2, SLC43A2, SLC45A2, SLC45A3, SLC45A4, SLC4A8, SLC52A2, SLC5A11, SLC67A1, SLC6A3, SLC6A8, SLC7A9, SLC9A1, SLFNL1, SLITRK6, SMPDL3A, SNORC, SNX22, SOX15, SPACDR, SPATA2L, SPATC1L, SPDEF, SPHK1, SPOCK2, SPON2, SPRED3, SPTBN5, SRRT, SSH3, SSNA1, ST14, ST6GALNAC4, STAC3, STK25, STK40, STOML1, STPG4, STUB1, STX1A, SUPT4H1, SUSD2, SV2A, SYCP3, SYNE4, SYTL1, TAB1, TAGLN, TAMALIN, TANGO6, TAS2R5, TAT, TBC1D10A, TBL3, TBR1, TBX19, TBX4, TCAF2, TCEA2, TCEA3, TCHH, TCHHL1, TDRD12, TEAD4, TERB1, TEX29, TFF1, TFF3, TFPT, TG, TGFB1, TGFB2, TGM1, THAP3, THAP4, THEM6, THOC6, THSD1, TIAM2, TIGD3, TK1, TKFC, TKT, TLCD4, TLL2, TMC6, TMCO2, TMEM132A, TMEM143, TMEM151A, TMEM160, TMEM236, TMEM25, TMEM259, TMEM269, TMEM54, TMEM81, TMEM88, TMOD4, TMUB1, TNNT2, TNS2, TNXB, TOM1, TOMM40, TONSL, TOR4A, TP53AIP1, TP53I13, TPRN, TRAF2, TRAPPC6A, TRIM28, TRMT1, TRMT61A, TRPM4, TRPV1, TRPV3, TSNARE1, TSPEAR, TSPOAP1, TSR3, TSSC4, TSSK4, TTC36, TTC38, TTLL10, TTYH2, TUBB3, TUBB6, TWF2, U2AF2, UBAP1L, UBE2S, UCP3, UNC13D, UNC45A, UNC93B1, UPP1, USP50, VPS16, VSIG1, VSIG10L, VWA1, VWA3A, VWA7, VWCE, WASHC1, WDR24, WDR81, WDR88, WDR90, WDR97, WTIP, YJEFN3, ZC3H3, ZDHHC11, ZDHHC12, ZGLP1, ZMYND10, ZNF205, ZNF276, ZNF335, ZNF426, ZNF513, ZNF547, ZNF564, ZNF579, ZNF763, ZNF853, ZNF862, ZNHIT2, ZP3
Column: 41419_2025_7423_MOESM5_ESM.xlsx-FGD5_AS1_Vs_NC-Gene

Paper: PMC11807188 (part 2 of 4)
